Paper: PMC5094714
Source: Rummagene, which extracts columns of genes from supplementary tables. Genes are given as human symbols even where the study used another organism, and not in the table's order.

Column: pgen.1006407.s009.xlsx-Sheet1-Gene; pgen.1006407.s010.xlsx-Sheet1-Gene; pgen.1006407.s006.xlsx-Sheet1-Differentialy_expressed_mtDNA_Gene; pgen.1006407.s014.xlsx-Sheet1-Differentialy_expressed_mtDNA_Gene
Caption: analysis did not reveal any significant intra-population differences while considering the long RNA dataset (**S4 Table**)  mtDNA eQTL test of the Africans long RNA dataset.Number of individuals per SNP is listed. Information indicated in columns E-H is available only for SNPs that passed the p-value cutoff after Bonferroni correction (5.84e-5) in the two tested groups.(XLSX)  Click here for additional data file
Genes (10): C2, MT-ATP6, MT-ATP8, MT-ND1, MT-ND2, MT-ND3, MT-ND4, MT-ND4L, MT-ND5, MT-ND6

Column: pgen.1006407.s014.xlsx-Sheet1-nDNA_Gene
Caption: of four mtDNA-encoded genes, namely MT-ND2, MT-CO2, MT-CO1 and MT-ND6 (Fig 7A, Table 2, **S9 Table**)  nDNA eQTL test of the long RNA dataset.Information indicated in columns B-C is available only for SNPs that passed the p-value cutoff after Bonferroni correction (6.52e-6) in the two tested groups.(XLSX)  Click here for additional data file
Genes (5): GRSF1, HEMK1, MRPS7, PNPT1, PTCD1

Column: pgen.1006407.s008.xlsx-Sheet1-Gene
Caption: Africans versus non-Africans. We found 2,380 nDNA-encoded genes that are differentially expressed in Africans (**S3 Table**)  List of nuclear genes that co-express with the mtDNA-encoded genes.(XLSX)  Click here for additional data file
Genes (1971): A4GALT, AAK1, AAMP, AASDH, ABCB10, ABCB7, ABCC1, ABCC6, ABHD2, ABHD5, ABRAXAS2, ACAP1, ACAT1, ACIN1, ACOT13, ACSL5, ACTG1, ACTR10, ACTR2, ACTR6, ADA, ADAM17, ADAP1, ADAR, ADAT1, ADCY6, ADCY7, ADD3, ADIPOR2, ADNP, ADTRP, AFF1, AFF4, AGAP2, AGO2, AGTPBP1, AIF1, AIMP1, AK6, AKAP10, AKAP19, AKAP3, AKR1A1, AKT1, AKT2, AKT3, ALDH9A1, ALG10, ALG10B, ALG14, ALG5, ALKBH6, AMD1, AMER1, AMFR, AMMECR1L, AMZ2, ANAPC1, ANAPC10, ANAPC13, ANAPC5, ANKFY1, ANKMY1, ANKRD11, ANKRD13A, ANKRD17, ANKRD36, ANKRD40, ANKRD44, ANKS1A, ANO8, ANO9, ANTXR2, ANXA4, AP1G1, AP1G2, AP4M1, AP5B1, APAF1, APOBEC3F, APOBEC3H, APOD, APOL6, APOO, APOOL, APPL2, ARF6, ARHGAP1, ARHGAP15, ARHGAP19, ARHGAP27, ARHGAP9, ARHGEF17, ARID2, ARID3B, ARL1, ARL14EP, ARL3, ARNT, ARPC1A, ASB1, ASB8, ASH1L, ASNSD1, ASXL2, ATAD2B, ATAD3A, ATF7IP, ATG3, ATG4A, ATN1, ATOX1, ATP11A, ATP11B, ATP13A2, ATP2A3, ATP5MC1, ATP5MK, ATP5PB, ATP5PF, ATP5PO, ATP8B1, ATP8B3, ATP9B, ATRN, ATXN1L, ATXN2L, ATXN3, ATXN7, ATXN7L3, AVEN, AVL9, B3GALNT2, B3GALT4, B3GNT9, B4GALT2, B9D1, BARD1, BAZ2A, BCAS2, BCCIP, BCL7B, BCL9, BCO1, BEST1, BFAR, BICD1, BICDL1, BICRAL, BIRC6, BLOC1S2, BLOC1S3, BLOC1S5, BLOC1S6, BLTP3A, BLVRA, BMS1, BPNT2, BRCC3, BRD3, BRD4, BRIX1, BRPF1, BRPF3, BTN2A1, BTN2A2, BTN3A2, BUD23, C12orf43, C12orf60, C18orf21, C19orf12, C1orf216, C1orf74, C2CD3, C6orf52, C8orf33, C8orf76, C9orf40, CABYR, CALM2, CALM3, CAMK2G, CAMKMT, CARD16, CARD19, CASP10, CASP2, CASP7, CBFA2T2, CBFB, CBL, CBR4, CBY1, CCDC110, CCDC122, CCDC142, CCDC25, CCDC34, CCDC43, CCDC59, CCDC88C, CCDC9, CCNH, CCNK, CCNL1, CCNT1, CCNYL1, CCR6, CCR7, CCT2, CCT4, CCT6A, CCT6B, CD164, CD300LB, CD320, CD72, CDC40, CDC42BPG, CDC42SE1, CDK12, CDK13, CDK19, CDK7, CDS2, CDYL, CEBPZ, CEBPZOS, CENPA, CENPH, CENPO, CEP152, CEP250, CEP63, CEP85, CEP89, CEPT1, CERKL, CERS6, CETN2, CFAP36, CFAP57, CFAP96, CFDP1, CHCHD1, CHCHD10, CHCHD6, CHCHD7, CHD1L, CHD3, CHD4, CHD7, CHD8, CHFR, CHKB, CHMP4C, CHST11, CHST4, CHSY1, CIAO1, CIBAR1, CIC, CINP, CIRBP, CIRSR, CISD1, CISD2, CIT, CKAP5, CLCN3, CLCN6, CLDND1, CLN3, CLNS1A, CLPB, CLSTN3, CMPK2, CMSS1, CMTR1, CNBP, CNKSR3, CNN2, CNNM3, CNOT1, CNOT9, CNPY3, CNST, CNTRL, COA1, COL7A1, COMMD1, COP1, COPRS, COPS5, COQ3, COQ8A, CORO1A, CORO1C, CORO6, COX6C, COXFA4, CPAMD8, CPNE3, CPNE8, CPSF6, CRACR2A, CRCP, CREBBP, CRELD2, CRIM1, CRK, CRKL, CRLF3, CRLS1, CRNKL1, CROCC, CRPPA, CRTC3, CS, CSF3, CSNK1E, CSNK1G1, CSPP1, CSRNP2, CSRP1, CSTPP1, CTC1, CTDSP2, CTPS2, CTSZ, CTTNBP2NL, CWC15, CWC22, CWC27, CWF19L1, CWF19L2, CXorf38, CYB561D1, CYB5R2, CYB5R5, CYBB, CYREN, CYSLTR2, CYTH4, DAXX, DBT, DCAF1, DCAF10, DCAF13, DCAF4, DCAF5, DCK, DCP1B, DCTN5, DCTN6, DDHD2, DDI2, DDIT4, DDX1, DDX10, DDX18, DDX27, DDX31, DDX42, DDX46, DDX50, DDX51, DDX6, DEF8, DENND4B, DENR, DESI1, DET1, DGKD, DHRS12, DHRSX, DHX40, DHX8, DIDO1, DIMT1, DIS3, DKC1, DLD, DLG3, DLGAP3, DMTF1, DNAAF10, DNAH1, DNAJA1, DNAJB12, DNAJC11, DNAJC2, DNAJC21, DNAJC7, DNASE1, DNASE1L1, DNASE1L2, DNMT1, DNTTIP2, DOCK8, DONSON, DPCD, DPH3, DPM1, DPP7, DPY19L1, DPY30, DR1, DSTN, DTD1, DTD2, DTX3L, DUS3L, DUSP12, DUSP16, DYNC1I2, E2F3, E2F4, E2F8, EAPP, EBAG9, EBNA1BP2, EBP, ECH1, ECHDC1, ECPAS, EDC4, EDEM1, EDRF1, EEF1AKMT3, EEF1E1, EFCAB11, EFCAB14, EFL1, EGLN1, EGLN2, EGR1, EHBP1L1, EIF1AX, EIF2A, EIF2B1, EIF2B4, EIF2S1, EIF2S2, EIF2S3, EIF3C, EIF3E, EIF3H, EIF3J, EIF3M, EIF5AL1, EIF5B, ELF1, ELK4, ELOA, ELP2, EMC2, EMC4, EMD, EMSY, ENGASE, ENKD1, ENTPD5, ENTPD7, ENY2, EOLA2, EP300, EP400, EPB41L2, EPC2, EPRS1, ERAP1, ERCC4, ERCC5, ERG28, ERGIC2, ERI3, ERMAP, ERMP1, ERN1, ERP27, ESD, ESF1, ESPL1, ETAA1, ETF1, ETFRF1, ETV3, ETV6, EXOC7, EXOC8, EXOSC5, F2RL3, FADS1, FAF2, FAH, FAHD1, FAHD2B, FAM120A, FAM120AOS, FAM161B, FAM162A, FAM167B, FAM168A, FAM174B, FAM204A, FAM216A, FAM217B, FAM50A, FAM53C, FANCC, FARSB, FASTKD1, FASTKD2, FAU, FBH1, FBXO28, FBXO30, FBXO34, FBXO41, FBXW11, FBXW2, FBXW9, FCHSD2, FCRL5, FECH, FGD2, FGFR4, FH, FHIP2B, FHIT, FIP1L1, FKBP15, FKBP3, FKBP4, FKRP, FLVCR1, FNBP1, FOXD2, FOXJ2, FOXK1, FOXO3B, FOXO4, FRA10AC1, FRG1, FRRS1, FRYL, FTO, FUNDC1, FUT4, FXR1, FZD5, G3BP2, GAPVD1, GAR1, GARRE1, GATC, GBA2, GCAT, GCC1, GCFC2, GDPGP1, GEMIN2, GFI1, GFM2, GFOD1, GGA3, GGCT, GGCX, GGPS1, GHITM, GID4, GID8, GIGYF2, GIMAP2, GINM1, GINS4, GIT2, GJA3, GLE1, GLG1, GLIS2, GLOD4, GLT8D1, GLYCTK, GLYR1, GMEB1, GMIP, GMPR2, GNAI2, GNL2, GNL3, GNL3L, GNS, GOLGA4, GON4L, GPATCH4, GPATCH8, GPBP1, GPC1, GPD2, GPLD1, GPN3, GPR107, GPR174, GPSM2, GRAMD4, GRIP1, GRSF1, GSE1, GSK3A, GSK3B, GSKIP, GSTCD, GSTP1, GTF2A2, GTF2B, GTF2E1, GTF2F2, GTF2H1, GTF2H3, GTF2H5, GTF3A, GTF3C6, GTPBP1, GTPBP2, GTPBP4, GTSE1, GYG1, HACD2, HACL1, HAT1, HAUS1, HBS1L, HCFC1, HCFC1R1, HCN3, HDAC2, HDAC4, HDAC5, HDDC2, HEATR3, HEATR5B, HEATR6, HEBP2, HECTD1, HECTD4, HEG1, HELB, HELLS, HELZ2, HERC3, HFE, HIBCH, HIC2, HIKESHI, HINT1, HINT3, HIPK1, HIPK2, HIPK3, HIVEP2, HLA-E, HMBOX1, HMGCR, HMGCS1, HMGN3, HMGXB3, HMGXB4, HNF4G, HNRNPA1, HNRNPA1L2, HNRNPA2B1, HNRNPA3, HNRNPH2, HNRNPH3, HNRNPUL1, HOXB4, HPF1, HSD17B4, HSD17B7, HSD17B8, HSH2D, HSP90AA1, HSPA1L, HSPA9, HSPBAP1, HSPD1, HTATIP2, HTATSF1, IARS2, IBA57, IER3IP1, IFI30, IFI44, IFT122, IFT22, IFT25, IFT38, IFT43, IFT56, IFT57, IFT74, IGF2BP3, IGF2R, IK, IKZF4, ILDR2, IMMP1L, IMMP2L, IMPDH2, INAVA, INCENP, INHBE, INIP, INO80B, INO80C, INPPL1, INSIG2, INTS12, INTS13, INVS, IPCEF1, IPPK, IQGAP1, IQGAP3, IRAG2, IRS1, ISG20L2, ITGB4, ITPR2, ITPRIP, ITPRIPL1, IVD, JADE2, JAM2, JARID2, JPH4, JRK, KANSL3, KARS1, KAT6A, KATNA1, KATNIP, KBTBD2, KBTBD3, KBTBD4, KBTBD7, KCTD18, KCTD20, KCTD9, KDM2A, KDM3B, KDM5A, KDM6B, KGD4, KHNYN, KHSRP, KIAA0040, KIF13B, KIF18B, KIF1B, KIF21B, KIF24, KIF4A, KLF13, KLHL11, KLHL12, KLHL17, KLHL18, KLHL3, KLHL36, KLHL5, KMT2D, KMT2E, KMT5A, KPNA1, KPNA6, KPNB1, KRT7, L3HYPDH, LAGE3, LAMTOR3, LAPTM4A, LARP7, LARS1, LAS1L, LBR, LCP1, LDB1, LDHB, LDLR, LEMD2, LEMD3, LEO1, LEPROTL1, LETMD1, LGMN, LHFPL2, LIAS, LILRB1, LIMD1, LIMD2, LIN54, LLPH, LMBR1, LMTK2, LNP1, LNPEP, LNX2, LRBA, LRRC32, LRRC37A, LRRC47, LRRC57, LRRFIP2, LRRK1, LRRK2, LSM11, LSM2, LSM3, LTV1, LUZP1, LY6G5C, LYAR, LYL1, LYPLAL1, LYRM2, LYRM4, M6PR, MACF1, MAGEH1, MAL, MAML1, MAPDA, MAPK1IP1L, MAPKAPK5, MAPRE2, MARF1, MARK4, MAST3, MATR3, MAU2, MBD6, MBNL3, MBOAT1, MBP, MBTPS2, MCCC1, MCFD2, MDH1, MDN1, MECP2, MECR, MED1, MED10, MED12, MED13, MED18, MED19, MED4, MED7, MEGF8, METAP2, METTL14, METTL16, METTL18, METTL5, METTL8, MEX3C, MFAP3, MFHAS1, MGA, MGAT3, MGRN1, MICU2, MIDEAS, MIDN, MIEF1, MIIP, MIPEP, MIX23, MKKS, MKNK1, MLX, MMADHC, MNAT1, MNT, MOB3A, MON1B, MORF4L1, MORN2, MORN4, MPHOSPH10, MPHOSPH8, MPPE1, MPRIP, MPST, MR1, MRFAP1, MRFAP1L1, MRPL1, MRPL13, MRPL15, MRPL21, MRPL24, MRPL3, MRPL32, MRPL40, MRPL47, MRPL49, MRPL50, MRPL51, MRPL53, MRPS10, MRPS27, MRPS31, MRPS33, MRPS35, MRPS5, MRPS6, MRPS7, MRPS9, MRTFB, MSH2, MSH6, MTCH2, MTERF3, MTHFR, MTIF2, MTIF3, MTMR1, MTMR12, MTMR3, MTMR7, MTPAP, MTPN, MTRES1, MTX2, MXD1, MYCBP, MYCBP2, MYL12B, MYLIP, MYO18A, MYO18B, MYO1E, MYO6, MYO9A, MYO9B, MZT2A, NAA20, NAA40, NAB1, NACA, NACC1, NAE1, NANOS1, NAP1L1, NAP1L4, NAPB, NBPF1, NCBP2, NCBP2AS2, NCBP3, NCEH1, NCKAP1, NCOA1, NCOA2, NCOA3, NCOA7, NCOR1, NDFIP2, NDUFA12, NDUFA5, NDUFAF2, NDUFAF4, NDUFAF5, NDUFAF6, NDUFAF8, NDUFB3, NDUFB5, NDUFB6, NDUFS4, NDUFV1, NEDD9, NEIL2, NEK6, NEK9, NEU3, NF1, NF2, NFATC3, NFKB1, NFU1, NGDN, NHLRC2, NIFK, NINJ1, NIPA2, NIT2, NKAP, NLRC3, NLRC5, NME6, NMRAL1, NOA1, NOAZFP, NOCT, NOL10, NOL11, NOL7, NOP56, NOP58, NOPCHAP1, NPC1, NPIPB4, NPM1, NR2C2, NRBF2, NRDE2, NSD1, NSD2, NSFL1C, NSL1, NSRP1, NSUN2, NT5C2, NUBPL, NUCB2, NUDC, NUDT6, NUDT9, NUFIP1, NUMA1, NUMB, NUP153, NUP160, NUP210, NUP35, NUP98, NUTM2G, NVL, NXPH3, OARD1, OAS1, OAS2, OAS3, OGFOD1, OLA1, OMA1, OPN1SW, ORC1, ORC5, OSBP, OSBPL11, OSBPL9, OSCP1, OSGEPL1, OTUD5, OTULIN, OXA1L, OXSM, P2RX4, P2RY1, PACS1, PAFAH2, PAICS, PAIP2, PAK1IP1, PAK2, PALS1, PANK3, PANX1, PAQR4, PARD6G, PARG, PARP11, PARP2, PAX5, PAX6, PBDC1, PBRM1, PBX3, PBXIP1, PCGF3, PCM1, PCNX1, PCNX3, PDCD1, PDCD4, PDCD5, PDCD7, PDCL3, PDIK1L, PDLIM1, PDP1, PDP2, PDPK1, PDPR, PDSS1, PDXK, PDZD2, PEX11B, PFKM, PHAF1, PHB1, PHC1, PHC3, PHF12, PHF13, PHF14, PHF2, PHF6, PHF8, PHLPP2, PHPT1, PIAS3, PIAS4, PICALM, PIGBOS1, PIGC, PIGN, PIK3CG, PIK3R1, PIK3R4, PIKFYVE, PIN4, PIP4K2A, PIP4P1, PIPOX, PITHD1, PITPNA, PITPNB, PITPNC1, PJVK, PLAGL2, PLCB2, PLCE1, PLCXD1, PLCXD2, PLEC, PLEKHA2, PLEKHG2, PLEKHG5, PLEKHM3, PLGRKT, PLXNA3, PLXNC1, PML, PMPCB, PMVK, PNN, POGK, POLB, POLD2, POLE, POLH, POLI, POLK, POLR1C, POLR2A, POLR2D, POLR2K, POMP, POPDC2, POU2F1, POU6F1, PPA1, PPARA, PPIG, PPIL4, PPM1J, PPP1R15B, PPP1R16B, PPP1R3D, PPP2CB, PPP2R1B, PPP6R1, PPT1, PRC1, PRDM15, PRDM2, PRDX2, PRDX6, PRELID3B, PRICKLE1, PRKACA, PRKAG1, PRKRA, PRMT2IP, PROSER1, PRPF18, PRPF40A, PRR11, PRR12, PRR14L, PRRC2C, PSD4, PSEN1, PSIP1, PSKH1, PSMA3, PSMA4, PSMC1, PSMC2, PSMC5, PSMD1, PSMD12, PSMD14, PSMD6, PSMD7, PSME1, PSMG3, PSMG4, PSPH, PSRC1, PTBP1, PTGES3L, PTPN11, PTPN18, PTPN2, PTPN23, PTPRE, PTRH2, PUM1, PUM3, PURA, PWP1, PXT1, QKI, QSOX2, QTMAN, R3HCC1L, RAB11A, RAB12, RAB1A, RAB23, RAB28, RAB30, RAB35, RAB5B, RAB5C, RAB8B, RABGAP1, RABL2B, RACK1, RAD23B, RAD50, RAD51C, RAD51D, RAF1, RAI1, RALGAPB, RAP1A, RAPGEF2, RAPGEF5, RARS1, RASGRP2, RB1, RBBP5, RBL1, RBM12B, RBM15, RBM17, RBM23, RBM27, RBM39, RBM43, RBP5, RC3H1, RCAN1, RCN1, RCOR1, RDH5, REL, RELA, RERE, REST, RFC4, RFX1, RGL2, RGP1, RGS9, RIMS3, RIOK1, RIOK2, RIPK3, RLIM, RMC1, RMDN3, RMND1, RNASEH2B, RNF111, RNF123, RNF135, RNF141, RNF169, RNF213, RNF31, RNF38, RP9, RPAP2, RPAP3, RPE, RPF1, RPF2, RPGRIP1, RPIA, RPL11, RPL12, RPL13, RPL15, RPL18, RPL18A, RPL21, RPL22, RPL23, RPL24, RPL26, RPL27, RPL29, RPL31, RPL32, RPL34, RPL35, RPL35A, RPL36, RPL36AL, RPL37, RPL37A, RPL38, RPL39, RPL5, RPL6, RPL7, RPLP1, RPLP2, RPP30, RPP40, RPRD1B, RPS11, RPS13, RPS14, RPS19, RPS2, RPS20, RPS21, RPS23, RPS24, RPS25, RPS27A, RPS27L, RPS28, RPS3A, RPS4X, RPS6, RPS6KA3, RPS6KA6, RPS7, RPS8, RRAGD, RREB1, RRP1, RRP12, RRP15, RSL1D1, RTCA, RTN4R, RTRAF, RWDD1, RWDD2A, RWDD4, RXYLT1, S100PBP, S1PR2, SACK1G, SAMD4B, SAMHD1, SAP130, SARM1, SART3, SASH1, SASH3, SATL1, SBDS, SBNO2, SCAF4, SCAMP2, SCAMP3, SCAP, SCCPDH, SCD, SCLT1, SCO1, SCPEP1, SCRN1, SDE2, SDHAF3, SDHC, SDR39U1, SEC11C, SEC22A, SEC61G, SEC63, SECISBP2, SEM1, SEMA7A, SENP1, SENP3, SEPTIN2, SEPTIN8, SERBP1, SERINC2, SERINC5, SERPINB1, SERPINE3, SET, SETD1A, SETD1B, SETD2, SETD3, SETD5, SETDB1, SETX, SF3B5, SF3B6, SFR1, SFT2D1, SFT2D2, SFXN4, SGMS2, SGPP1, SGPP2, SH3BP5L, SH3PXD2A, SH3RF1, SHKBP1, SHLD2, SIDT1, SIK2, SIN3B, SIPA1L3, SKAP2, SKI, SKIC8, SKP1, SLC12A6, SLC12A7, SLC12A9, SLC16A13, SLC16A7, SLC17A5, SLC1A1, SLC20A2, SLC22A5, SLC25A14, SLC25A16, SLC25A26, SLC25A30, SLC25A35, SLC25A4, SLC26A2, SLC26A6, SLC27A3, SLC2A13, SLC30A1, SLC35B4, SLC35E2B, SLC36A1, SLC37A2, SLC38A1, SLC38A7, SLC39A4, SLC4A1AP, SLC60A2, SLC7A1, SLC7A6, SLC9A6, SLC9A7, SLC9A8, SLCO4C1, SLFN12, SLIRP, SLTM, SLX4, SLX4IP, SMAD6, SMARCA2, SMARCA5, SMARCB1, SMARCC1, SMARCC2, SMARCD1, SMARCE1, SMC3, SMCR8, SMG1, SMG5, SMG8, SMIM19, SMN2, SMPD1, SMUG1, SMYD4, SNAP23, SNAPIN, SNIP1, SNRK, SNRPA1, SNRPC, SNRPD3, SNRPE, SNTB1, SNTB2, SNW1, SNX19, SNX4, SNX9, SOD1, SON, SORD, SORL1, SP1, SP140, SP2, SPAG7, SPATA2, SPATA20, SPATA32, SPATA7, SPATC1L, SPEN, SPG11, SPI1, SPIN1, SPIN4, SPIRE2, SPPL2A, SPRING1, SPRY1, SPRYD7, SPSB2, SPTAN1, SPTLC1, SPTLC2, SPTY2D1, SQLE, SREK1, SRF, SRGAP2B, SRGAP2C, SRP19, SRP54, SRP9, SRSF10, SRSF2, SRSF5, SRSF6, SS18, SSB, SSBP1, SSH2, SSPN, ST13, ST3GAL1, ST8SIA4, STAMBP, STARD5, STAT2, STIL, STIMATE, STK24, STK40, STMP1, STRN, STX17, STX7, STX8, STXBP5, STYXL1, SUCLA2, SUDS3, SUGT1, SUMO1, SUN2, SUOX, SVIL, SYF2, SYK, SYNE1, SYNE3, SYT15, SZT2, TAB1, TACC1, TADA2B, TAF1, TAF4B, TAF5L, TAF8, TAGLN2, TANGO2, TAOK1, TAOK2, TAP1, TARDBP, TBC1D14, TBC1D20, TBC1D2B, TBC1D5, TBCCD1, TCEAL4, TCF20, TCF4, TCF7, TCP1, TCP11L2, TCTN2, TDRD3, TEFM, TEKT5, TEP1, TERF2, TEX10, TEX261, TFAP2E, TFB2M, TFIP11, TGFBR2, TGFBRAP1, THAP12, THOC7, THUMPD3, THYN1, TIA1, TICRR, TIGD7, TIMCC, TIMM17A, TIMM21, TIMM9, TIMMDC1, TINAGL1, TIPIN, TLCD1, TLE3, TM2D2, TM2D3, TMA16, TMBIM1, TMC6, TMC8, TMED8, TMEM108, TMEM109, TMEM116, TMEM126A, TMEM135, TMEM140, TMEM181, TMEM184C, TMEM185B, TMEM205, TMEM245, TMEM254, TMEM38B, TMEM40, TMEM41A, TMEM63A, TMEM69, TMEM80, TMEM94, TMF1, TMPPE, TNFRSF8, TNFSF13, TNKS, TNKS2, TNPO2, TNRC18, TNRC6A, TOB2, TOGARAM1, TOM1, TOMM20, TOMM7, TOP2B, TOR1AIP1, TOR4A, TPM3, TPP1, TPR, TRA2A, TRAF6, TRAFD1, TRAK2, TRANK1, TRAP1, TRAPPC10, TRAPPC11, TRAPPC12, TRAPPC4, TRIAP1, TRIM25, TRIM26, TRIM38, TRIM41, TRIM44, TRIM56, TRIO, TRIP12, TRMT10C, TRMT13, TRMT5, TRMT6, TRO, TRRAP, TRUB1, TSC1, TSEN34, TSHZ1, TSLIG1, TSLIG3B, TSNAX, TSPAN17, TSPAN3, TSPAN31, TSPAN33, TSPOAP1, TSPYL2, TSSK6, TSTD1, TSTD2, TTBK2, TTC1, TTC24, TTC27, TTC39B, TUB, TUBB2A, TUBGCP3, TUBGCP4, TUT4, TXN, TXNDC9, TYW3, TYW5, UAP1, UBA52, UBA7, UBAP2L, UBE2B, UBE2G1, UBE2V2, UBE3B, UBE3C, UBE4A, UBLCP1, UBN1, UBR3, UBR4, UBR5, UBXN4, UCHL3, UCK1, UCP2, UFSP2, UHMK1, UNC119B, UPF1, UPF3B, UPK2, UQCRB, UQCRC2, URI1, USF2, USF3, USP12, USP21, USP22, USP25, USP32, USP34, USP35, USP37, USP40, USP47, USP49, USP6NL, USP9X, UTP11, UTP18, UTP3, UTP6, UVRAG, UXT, VAPA, VBP1, VCF1, VCF2, VCPIP1, VDAC1, VDAC2, VDAC3, VEZF1, VGLL4, VHL, VMAC, VNN2, VPS13B, VPS13D, VPS26A, VPS26C, VPS35, VPS50, VPS53, VPS8, VRK1, VTA1, WARS2, WAS, WBP4, WDFY4, WDR27, WDR37, WDR53, WDR55, WDR70, WDR75, WDR82, WDR88, WDSUB1, WHR1, WIPF1, WNK1, WTAP, WWP2, XIAP, XKR6, XPA, XPO7, XPR1, XRCC4, YAE1, YLPM1, YME1L1, YTHDC1, YWHAQ, YY1, ZBED4, ZBED6, ZBTB14, ZBTB21, ZBTB22, ZBTB3, ZBTB34, ZBTB37, ZBTB39, ZBTB44, ZBTB7A, ZBTB7B, ZC3H15, ZC3H4, ZC3HAV1L, ZCCHC14, ZCCHC24, ZCCHC9, ZCRB1, ZDHHC14, ZDHHC17, ZDHHC20, ZDHHC5, ZFAND1, ZFC3H1, ZFP36, ZFP92, ZFYVE26, ZKSCAN3, ZKSCAN4, ZKSCAN8, ZMAT2, ZMYND10, ZNF101, ZNF106, ZNF121, ZNF134, ZNF136, ZNF138, ZNF146, ZNF155, ZNF17, ZNF175, ZNF195, ZNF236, ZNF264, ZNF275, ZNF276, ZNF277, ZNF281, ZNF287, ZNF319, ZNF322, ZNF326, ZNF335, ZNF384, ZNF398, ZNF407, ZNF417, ZNF426, ZNF43, ZNF432, ZNF436, ZNF445, ZNF490, ZNF510, ZNF512, ZNF512B, ZNF514, ZNF516, ZNF518A, ZNF519, ZNF532, ZNF551, ZNF563, ZNF57, ZNF576, ZNF600, ZNF609, ZNF619, ZNF621, ZNF623, ZNF627, ZNF638, ZNF641, ZNF646, ZNF687, ZNF699, ZNF710, ZNF714, ZNF724, ZNF740, ZNF749, ZNF75A, ZNF76, ZNF766, ZNF770, ZNF780A, ZNF791, ZNF792, ZNF805, ZNF81, ZNF816, ZNF827, ZNF830, ZNF85, ZNF892, ZNRF2, ZPR1, ZRSR2, ZSCAN12, ZSCAN20, ZSCAN23, ZSCAN25, ZSCAN29, ZSCAN32, ZSCAN5A, ZSWIM8, ZXDA, ZZEF1
